Paper: PMC12827047
Source: Rummagene, which extracts columns of genes from supplementary tables. Genes are given as human symbols even where the study used another organism, and not in the table's order.

Column: 44400_2025_25_MOESM1_ESM.pdf-1-Unnamed_4
Genes (9): CHMP2B, FUS, GRN, MAPT, PSEN1, PSEN2, TARDBP, TBK1, VCP

Column: 44400_2025_25_MOESM1_ESM.pdf-2-Unnamed_0
Genes (6): APP, GRN, MAPT, PSEN1, TARDBP, VCP

Column: 44400_2025_25_MOESM1_ESM.pdf-3-Unnamed_0
Genes (51): AARS1, ALS2, ANG, ANXA11, ATP13A2, ATP7B, C19orf12, CCNF, CHCHD10, CHCHD2, CLN3, CLN5, CLN6, CLN8, COASY, CRAT, CSF1R, CTSD, CTSF, CYLD, CYP27A1, DNAJC5, DNAJC6, EIF2B1, EIF2B2, EIF2B3, EIF2B4, EIF2B5, ERBB4, FBXO7, FIG4, FTH1, FTL, HNRNPA1, HNRNPA2B1, HTRA1, ITM2B, JAM2, KCTD7, MATR3, MFSD8, MYORG, NOTCH3, OPTN, PANK2, PARK7, PDGFB, PDGFRB, PFN1, PINK1, PLA2G6

Column: 44400_2025_25_MOESM1_ESM.pdf-4-Gene
Genes (25): PPT1, PRKN, PRNP, PTPA, REPS1, SETX, SIGMAR1, SLC20A2, SNCA, SNCB, SOD1, SPG11, SPTLC1, SQSTM1, SYNJ1, TIA1, TPP1, TREM2, TUBA4A, TYROBP, UBQLN2, VAPB, VPS13C, WDR45, XPR1

Column: 44400_2025_25_MOESM1_ESM.pdf-6-AARS1
Genes (36): ANG, ANXA11, C19orf12, CCNF, CHCHD10, CHCHD2, CSF1R, CYLD, DNAJC5, ERBB4, FIG4, FTH1, FTL, HNRNPA1, HNRNPA2B1, HTRA1, ITM2B, LRP12, MATR3, NOTCH3, OPTN, PDGFB, PDGFRB, PRNP, SETX, SLC20A2, SNCA, SOD1, SPTLC1, SQSTM1, TIA1, TUBA4A, UBQLN2, VAPB, WDR45, XPR1
